Paper: PMC11395466
Gene lists read by software from the paper's tables and supplementary files (Rummagene). Names were converted to human gene symbols, whatever the organism studied; row order is not kept.

Column: ijms-25-09343.nxml-Table_2-Gene_Name
Genes (11): ACTG1, ALB, ANXA6, ATIC, CLIC3, FGB, FLT1, GAPDH, HBZ, HSPB1, PAPPA2
